Source: Rummagene, which extracts columns of genes from supplementary tables. Genes are given as human symbols even where the study used another organism, and not in the table's order.

Genes (5): SHOX2, RASSF1, ACTB, PTGER4, H4C6
Column: 41598_2025_Article_15273.nxml-Table_1-Gene

Paper: PMC12373927
